Source: Rummagene, which extracts columns of genes from supplementary tables. Genes are given as human symbols even where the study used another organism, and not in the table's order.

Genes (17): DMD CP PCDHGA10 SYNE2 MPO CASP10 RYR2 MYBPC3 NOD2 STARD6 TMEM119 LMNB2 CIDEC LRP2 BAG3 ANO10 ADGRV1
Column: pone.0251386.s001.docx-0-Gene
Caption: independent controls whose samples did not undergo WES. Forward and reverse primers (listed in **S1 Table**)  Variants and primers used in Sanger sequencing.The variants were selected from whole exome sequencing.(DOCX)  Click here for additional data file

Paper: PMC8101739
